Paper: PMC12152170
Gene lists read by software from the paper's tables and supplementary files (Rummagene). Names were converted to human gene symbols, whatever the organism studied; row order is not kept.

Column: 41398_2025_3400_MOESM1_ESM.pdf-1-Concentration_ng_ml
Genes (10): ADCYAP1R1 AVP CNR1 CRH FKBP5 HCRT HCRTR1 NR3C1 NR3C2 SGK1
